Paper: PMC6821775
Gene lists read by software from the paper's tables and supplementary files (Rummagene). Names were converted to human gene symbols, whatever the organism studied; row order is not kept.

Column: 41598_2019_51838_MOESM2_ESM.docx-0-Target_gene
Caption: In total, 6704 genes were differentially expressed (P adjusted <0.05; Fig. 2B, Supplemental Table **3**)  Supplementary tables
Genes (7): CDH2, GJA1, PLXNA2, ACTR3, VEGFA, PDGFB, FGF2

Column: 41598_2019_51838_MOESM2_ESM.docx-1-Gene
Caption: In total, 6704 genes were differentially expressed (P adjusted <0.05; Fig. 2B, Supplemental Table **3**)  Supplementary tables
Genes (25): CCND1, GDF15, MCM2, RPLP0, VEGFA, RBL1, ACTR3, GLI1, CDH2, BBC3, CSPG4, TAGLN, MYC, NES, SERPINE1, GJA1, PDGFB, POLR2L, PDGFRB, CCN2, ACTA2, FGF2, PLXNA2, CDK1, MCAM
